Paper: PMC11539678
Gene lists read by software from the paper's tables and supplementary files (Rummagene). Names were converted to human gene symbols, whatever the organism studied; row order is not kept.

Column: 12864_2024_Article_10946.nxml-Table_2-Gene
Genes (12): ALDH1A1 CCN5 DES DPT ETS2 IL33 LTBP1 NREP RARB SBSPON TGFBR3 VGF
